Paper: PMC7354131
Gene lists read by software from the paper's tables and supplementary files (Rummagene). Names were converted to human gene symbols, whatever the organism studied; row order is not kept.

Column: tlcr-09-03-629.nxml--Hugo_Symbol
Caption: of the 11 signaling pathways that are significantly associated with TMB are summarized in **Table S2**  Genes, not included in 11 signal pathways, with different variant frequencies between The Cancer Genome Atlas (TCGA) and East Asian patients with adjusted P value <0.05FIP1L1KRT18GNAQMST1MUC4RNF145PABPC3ABCF1DNAJC11FOXC1OR52N5CASP5FRG1MUC2PABPC1SLC35F5TPTE2MARCKSDKC1FUZTREML2CELCRLF1DSPPFOXO3MYL1SUZ12ADAMTS7ANKRD36ASTE1CD3EAPDDX11KRT8NT5C3AOR7E24PRSS3SLC22A9TNFAIP6ZNF705BBRD7EVPLLFKBP9GOLGA6L6HRCT1IGFBP2NAP1L2OR13C9OR2T29PBOV1RHPN2SLC35G6TAF1BUNC93AUTP3ZBTB40ZFHX3ARID1BSVEP1DNHD1TCF20ANKRD20A4ARATAD3BATXN1CCDC168CNOT2GOLGA6DIL32KRTAP4-7MED15OTOP1RNPC3SLC8A2THOC3ZNF185ZNF384ZNF705DZNF727USH2ALRP1BTTNNAV3TNR
Genes (82): ABCF1, ADAMTS7, ANKRD36, AR, ARID1B, ASTE1, ATAD3B, ATXN1, BRD7, CASP5, CEL, CNOT2, CRLF1, DDX11, DKC1, DNAJC11, DNHD1, DSPP, EVPLL, FIP1L1, FKBP9, FOXC1, FOXO3, FRG1, FUZ, GNAQ, GOLGA6D, GOLGA6L6, HRCT1, IGFBP2, IL32, KRT18, KRT8, KRTAP4-7, LRP1B, LRTM3, MARCKS, MED15, MST1, MUC2, MUC4, MYL1, NAP1L2, NAV3, NT5C3A, OR13C9, OR2T29, OR52N5, OR7E24, OTOP1, PABPC1, PABPC3, PBOV1, POLR1G, PRSS3, RHPN2, RNF145, RNPC3, SLC22A9, SLC35F5, SLC35G6, SLC8A2, SUZ12, SVEP1, TAF1B, TCF20, THOC3, TNFAIP6, TNR, TPTE2, TREML2, TTN, UNC93A, USH2A, UTP3, ZBTB40, ZFHX3, ZNF185, ZNF384, ZNF705B, ZNF705D, ZNF727
